Paper: PMC11320896
Gene lists read by software from the paper's tables and supplementary files (Rummagene). Names were converted to human gene symbols, whatever the organism studied; row order is not kept.

Column: v1.xml-TABLE_9-1-Gene
Genes (8): ABCD1, ARSA, ASPA, CYP27A1, GALC, GFAP, PLP1, TUBB4A
